Paper: PMC11474358
Source: Rummagene, which extracts columns of genes from supplementary tables. Genes are given as human symbols even where the study used another organism, and not in the table's order.

Column: JHA2-5-1068-s001.docx-0-ACTB
Genes (19): CD58, BCL10, CCND1, BTK, ARID1A, BCL2, BIRC3, ACTG1, B2M, CD79A, BRAF, BTG2, ATM, BCL6, CARD11, CD70, BCL2L1, CCND3, BTG1

Column: JHA2-5-1068-s001.docx-0-CD79B
Genes (19): EP300, ETV6, CIITA, CDKN2A, EDRF1, EZH2, DTX1, CXCR4, DDX3X, CREBBP, FCGR2B, DNMT3A, EIF4A2, DYSF, ETS1, FAS, DUSP2, CD83, CHD2

Column: JHA2-5-1068-s001.docx-0-FCRLA
Genes (19): INTS1, KLF2, IDH2, JUNB, HLA-A, H2BC4, H1-5, JAK3, IL4R, ID3, IRF4, HLA-B, H1-3, GNA13, IRF8, ITPKB, GRHPR, FOXC1, FOXO1

Column: JHA2-5-1068-s001.docx-0-KLHL14
Genes (19): NOTCH2, NOL9, PIM2, NFKBIA, MYD88, KLHL6, PIM1, NFKBIZ, OSBPL10, KMT2D, MAP2K1, MEF2B, MED16, MPEG1, PIK3CG, P2RY8, MBTPS1, MYC, NOTCH1

Column: JHA2-5-1068-s001.docx-0-PLCG2
Genes (19): SETD1B, PRDM1, SF3B1, PRRC2A, S1PR2, SEMA4A, SEC24C, RFTN1, SETD2, SPEN, PTPN1, PRDM15, RHOA, PRRC2C, SGK1, RRAGC, PRKDC, SOCS1, POT1

Column: JHA2-5-1068-s001.docx-0-STAT3
Genes (19): TBCC, TP53, TP73, UBE2A, STAT5B, ZFP36L1, TCF3, CDC50A, XBP1, TNFAIP3, TRAF2, TNFRSF14, TBL1XR1, XPO1, TET2, UBR5, STAT6, WEE1, TOX
